Paper: PMC13700512
Source: Rummagene, which extracts columns of genes from supplementary tables. Genes are given as human symbols even where the study used another organism, and not in the table's order.

Column: LABT_A_2740386_SM7501.docx-0-Genes
Genes (10): PTPRC, ITGA7, DLK1, FABP4, ADIPOQ, ZNF423, CD34, MYOD1, PDGFRA, ACTA2
